Paper: PMC10073102
Gene lists read by software from the paper's tables and supplementary files (Rummagene). Names were converted to human gene symbols, whatever the organism studied; row order is not kept.

Column: 41419_2023_5740_MOESM1_ESM.docx-0-Gene
Caption: the formation of Hoechst 33342-positive chromatin clumps adjacent to the nuclear envelope (Supplementary Fig. **1A, B**)  Supplementary file
Genes (5): PPIF BAK1 ACSL4 MLKL BAX
